Paper: PMC7826228
Gene lists read by software from the paper's tables and supplementary files (Rummagene). Names were converted to human gene symbols, whatever the organism studied; row order is not kept.

Column: ACP2021-4743971.nxml--Gene_symbol
Caption: LASSO regression analysis (Figures 1(e) and 1(f)), and 12 hub immune genes were identified (**Table 2**)  Identification of 12 hub prognostic immune signatures based on a multivariate regression methodHLA-DPB1IGHV3-21IGKV4-1IGLC2IGLV2-11IL27RANFATC4NTF4PGLYRP4RAC2SLPISTAT1
Genes (8): HLA-DPB1 IL27RA NFATC4 NTF4 PGLYRP4 RAC2 SLPI STAT1
